Gene lists read by software from the paper's tables and supplementary files (Rummagene). Names were converted to human gene symbols, whatever the organism studied; row order is not kept.

Genes (4): SOX10 SOX18 SOX9 SRY
Column: genes-14-00222.nxml--Disease
Caption: acids around the site conserved, suggesting that the variant potentially impacted domains or motifs (**Table 5**)  High-ranking SOX protein variants found outside the HMG box. Red text are those that have matching phenoptypes or are of high interest. Rotating white to gray indicates different SOX genes with multiple variants for someSOX1SOX2SOX5SOX6SOX7SOX8SOX9SOX10SOX11SOX13SOX14SOX18

Paper: PMC9859272
